Paper: PMC6707251
Gene lists read by software from the paper's tables and supplementary files (Rummagene). Names were converted to human gene symbols, whatever the organism studied; row order is not kept.

Column: 41598_2019_Article_48795.nxml--Analysis
Genes (6): CCL2 LIF IL10 CCL7 IL5 IL4
